Source: Rummagene, which extracts columns of genes from supplementary tables. Genes are given as human symbols even where the study used another organism, and not in the table's order.

Genes (7): KRT7 KRT4 KRT1 KRT5 KRT10 KRT3 KRT9
Column: HSR2-9-e73290-s001.docx-1-Item

Genes (8): C2 C6 C7 C4A C5 C3 C12orf57 C9
Column: HSR2-9-e73290-s001.docx-2-Item

Paper: PMC13678115
